Paper: PMC7947838
Source: Rummagene, which extracts columns of genes from supplementary tables. Genes are given as human symbols even where the study used another organism, and not in the table's order.

Column: msaa223.nxml--Assignment
Caption: the SSU mtRPs, testifying to a significant enrichment of mtSSU by our purification protocol (**table 1**)  MS Identifications of 31 Assigned mtSSU RPs from A. godoyiWhole-cell lysatebS1muS2muS3muS4muS5mbS6muS7muS8muS9muS10muS11muS12muS13muS14muS15mbS16muS17mbS18muS19mbS21mmS22mS23mS26mS29mS31mS33mS35mS37mS38mS42mS47
Genes (23): AURKAIP1, CHCHD1, DAP3, MRPS10, MRPS11, MRPS12, MRPS14, MRPS15, MRPS16, MRPS17, MRPS18C, MRPS2, MRPS21, MRPS22, MRPS23, MRPS26, MRPS31, MRPS33, MRPS35, MRPS5, MRPS6, MRPS7, MRPS9
